Paper: PMC11379549
Gene lists read by software from the paper's tables and supplementary files (Rummagene). Names were converted to human gene symbols, whatever the organism studied; row order is not kept.

Column: mmc1.xls-ECM-gene; mmc2.xls-DEGs-gene
Genes (936): A2M, A2ML1, ABI3BP, ACAN, ADAM10, ADAM11, ADAM12, ADAM15, ADAM17, ADAM18, ADAM19, ADAM2, ADAM20, ADAM21, ADAM22, ADAM23, ADAM28, ADAM29, ADAM30, ADAM32, ADAM33, ADAM7, ADAM8, ADAM9, ADAMDEC1, ADAMTS1, ADAMTS10, ADAMTS12, ADAMTS13, ADAMTS14, ADAMTS15, ADAMTS16, ADAMTS17, ADAMTS18, ADAMTS19, ADAMTS2, ADAMTS20, ADAMTS3, ADAMTS4, ADAMTS5, ADAMTS6, ADAMTS7, ADAMTS8, ADAMTS9, ADAMTSL1, ADAMTSL2, ADAMTSL3, ADAMTSL4, ADIPOQ, AEBP1, AGRN, AGT, AMBN, AMBP, AMH, ANGPT1, ANGPT2, ANGPT4, ANGPTL1, ANGPTL2, ANGPTL3, ANGPTL4, ANGPTL5, ANGPTL6, ANGPTL7, ANXA1, ANXA10, ANXA11, ANXA13, ANXA2, ANXA3, ANXA4, ANXA5, ANXA6, ANXA7, ANXA8, ANXA8L1, ANXA9, AREG, ARTN, ASPN, ASTL, BCAN, BDNF, BGLAP, BGN, BMP1, BMP10, BMP15, BMP2, BMP3, BMP4, BMP5, BMP6, BMP7, BMP8A, BMP8B, BMPER, BRINP2, BRINP3, BTC, C1QA, C1QB, C1QC, C1QL1, C1QL2, C1QL3, C1QL4, C1QTNF1, C1QTNF2, C1QTNF3, C1QTNF4, C1QTNF5, C1QTNF6, C1QTNF7, C1QTNF8, C1QTNF9, C1QTNF9B, CBLN2, CBLN3, CBLN4, CCBE1, CCL1, CCL14, CCL15, CCL16, CCL18, CCL19, CCL2, CCL20, CCL21, CCL22, CCL23, CCL24, CCL25, CCL27, CCL28, CCL3, CCL4L2, CCL5, CCL7, CCL8, CD109, CD209, CDCP2, CELA1, CELA2A, CELA3B, CFC1, CFC1B, CHAD, CHADL, CHRD, CHRDL1, CHRDL2, CILP, CILP2, CLCF1, CLEC11A, CLEC12B, CLEC14A, CLEC17A, CLEC18A, CLEC18B, CLEC18C, CLEC1B, CLEC2B, CLEC2D, CLEC2L, CLEC3A, CLEC3B, CLEC4A, CLEC4D, CLEC4F, CLEC4G, CLEC4M, CLEC5A, CLEC7A, CLEC9A, CNTF, COCH, COL10A1, COL11A1, COL11A2, COL12A1, COL13A1, COL14A1, COL15A1, COL16A1, COL17A1, COL18A1, COL19A1, COL1A1, COL1A2, COL20A1, COL21A1, COL22A1, COL23A1, COL24A1, COL25A1, COL26A1, COL27A1, COL28A1, COL2A1, COL3A1, COL4A1, COL4A2, COL4A3, COL4A4, COL4A5, COL4A6, COL5A1, COL5A2, COL5A3, COL6A1, COL6A2, COL6A3, COL6A5, COL6A6, COL7A1, COL8A1, COL8A2, COL9A1, COL9A2, COL9A3, COLEC10, COLEC11, COLEC12, COLQ, COMP, CPAMD8, CPN2, CRELD1, CRELD2, CRHBP, CRIM1, CRIPTO, CRISPLD1, CRISPLD2, CRLF1, CRLF3, CRNN, CSF1, CSF2, CSF3, CSH1, CSH2, CSHL1, CSPG4, CSPG5, CST1, CST3, CST4, CST6, CST7, CST8, CST9L, CSTA, CSTB, CTF1, CTHRC1, CTSA, CTSB, CTSC, CTSD, CTSE, CTSF, CTSG, CTSH, CTSK, CTSL, CTSS, CTSV, CTSW, CTSZ, CX3CL1, CXCL1, CXCL10, CXCL12, CXCL13, CXCL14, CXCL2, CXCL3, CXCL5, CXCL6, CXCL8, CXCL9, DCN, DHH, DMBT1, DMP1, DPT, DSPP, EBI3, ECM1, ECM2, EDA, EDIL3, EFEMP1, EFEMP2, EGF, EGFL6, EGFL7, EGFL8, EGFLAM, EGLN1, EGLN2, ELANE, ELFN1, ELFN2, ELN, ELSPBP1, EMCN, EMID1, EMILIN1, EMILIN2, EMILIN3, EPO, EPYC, ESM1, EYS, F10, F12, F13A1, F13B, F2, F7, F9, FAM20A, FAM20B, FAM20C, FASLG, FBLN1, FBLN2, FBLN5, FBLN7, FBN1, FBN2, FBN3, FCN1, FCN2, FCN3, FGA, FGB, FGF1, FGF10, FGF11, FGF12, FGF13, FGF14, FGF16, FGF17, FGF19, FGF2, FGF20, FGF21, FGF22, FGF23, FGF3, FGF4, FGF5, FGF7, FGF8, FGF9, FGFBP1, FGFBP2, FGFBP3, FGG, FGL1, FGL2, FLG, FLG2, FLT3LG, FMOD, FN1, FNDC1, FNDC7, FNDC8, FRAS1, FREM1, FREM2, FREM3, FRZB, FST, FSTL1, FSTL3, GAS6, GDF1, GDF10, GDF11, GDF15, GDF2, GDF3, GDF5, GDF6, GDF7, GDF9, GDNF, GH1, GH2, GLDN, GPC1, GPC2, GPC3, GPC4, GPC5, GPC6, GREM1, HABP2, HAPLN1, HAPLN2, HAPLN3, HAPLN4, HBEGF, HCFC1, HCFC2, HGF, HGFAC, HHIP, HMCN1, HMCN2, HPSE, HPSE2, HPX, HRG, HRNR, HSPG2, HTRA1, HTRA3, HTRA4, HYAL4, IBSP, IFNA10, IFNA13, IFNA14, IFNA16, IFNA17, IFNA2, IFNA21, IFNA4, IFNA5, IFNA6, IFNB1, IFNE, IFNK, IGF1, IGF2, IGFALS, IGFBP1, IGFBP2, IGFBP3, IGFBP4, IGFBP5, IGFBP6, IGFBP7, IGFBPL1, IGSF10, IHH, IL11, IL12A, IL12B, IL13, IL16, IL17A, IL17B, IL17C, IL17D, IL17F, IL18, IL19, IL1A, IL1B, IL1RN, IL20, IL22, IL23A, IL24, IL25, IL26, IL3, IL34, IL38, IL4, IL5, IL6, IL7, IL9, IMPG1, IMPG2, INHA, INHBA, INHBB, INHBC, INHBE, INS, INS-IGF2, INSL3, INSL5, INSL6, ISM1, ISM2, ITIH1, ITIH2, ITIH3, ITIH4, ITIH5, ITIH6, ITLN1, KCP, KERA, KITLG, KNG1, KY, LAMA1, LAMA2, LAMA3, LAMA4, LAMA5, LAMB1, LAMB2, LAMB3, LAMB4, LAMC1, LAMC2, LAMC3, LEFTY1, LEFTY2, LGALS1, LGALS12, LGALS13, LGALS2, LGALS3, LGALS4, LGALS8, LGALS9, LGALS9B, LGALS9C, LGALSL, LGI1, LGI2, LGI3, LGI4, LIF, LMAN1, LMAN1L, LOX, LOXL1, LOXL2, LOXL3, LOXL4, LPA, LRG1, LTB, LTBP1, LTBP2, LTBP3, LTBP4, LUM, MASP1, MASP2, MATN1, MATN2, MATN3, MATN4, MBL2, MDK, MEGF10, MEGF11, MEGF6, MEGF8, MEGF9, MEP1A, MEP1B, MEPE, MFAP1, MFAP2, MFAP4, MFAP5, MFGE8, MGP, MMP1, MMP10, MMP11, MMP12, MMP13, MMP14, MMP15, MMP16, MMP17, MMP19, MMP2, MMP20, MMP21, MMP23B, MMP24, MMP25, MMP26, MMP27, MMP28, MMP3, MMP8, MMP9, MMRN1, MMRN2, MST1, MSTN, MUC1, MUC12, MUC13, MUC16, MUC17, MUC19, MUC2, MUC20, MUC22, MUC3A, MUC4, MUC5AC, MUC5B, MUC6, MUC7, MUCL1, MXRA5, NCAN, NDNF, NELL1, NELL2, NGF, NGLY1, NID1, NID2, NODAL, NPNT, NRG1, NRG2, NRG3, NRTN, NTF3, NTF4, NTN1, NTN3, NTN4, NTN5, NTNG1, NTNG2, NYX, OGFOD1, OGFOD2, OGN, OIT3, OMD, OPTC, OSM, OTOG, OTOL1, OVGP1, P4HA1, P4HA2, P4HA3, P4HTM, PAMR1, PAPLN, PAPPA, PAPPA2, PARM1, PCOLCE, PCOLCE2, PCSK5, PCSK6, PDGFA, PDGFB, PDGFC, PDGFD, PF4, PF4V1, PGF, PI3, PIK3IP1, PLAT, PLAU, PLG, PLOD1, PLOD2, PLOD3, PLXDC1, PLXDC2, PLXNA1, PLXNA2, PLXNA3, PLXNA4, PLXNB1, PLXNB2, PLXNB3, PLXNC1, PLXND1, PODN, PODNL1, POMZP3, POSTN, PPBP, PRELP, PRG2, PRG3, PRG4, PRSS1, PRSS12, PRSS2, PRSS3, PSPN, PTN, PXDN, PXDNL, PZP, REG1A, REG1B, REG3A, REG3G, REG4, RELN, RPTN, RSPO1, RSPO2, RSPO3, RSPO4, S100A1, S100A10, S100A11, S100A12, S100A13, S100A14, S100A16, S100A2, S100A3, S100A4, S100A5, S100A6, S100A7, S100A7A, S100A8, S100A9, S100B, S100P, S100Z, SBSPON, SCUBE1, SCUBE2, SCUBE3, SDC1, SDC2, SDC3, SDC4, SEMA3A, SEMA3B, SEMA3C, SEMA3D, SEMA3E, SEMA3F, SEMA3G, SEMA4A, SEMA4B, SEMA4C, SEMA4D, SEMA4F, SEMA4G, SEMA5A, SEMA5B, SEMA6A, SEMA6B, SEMA6C, SEMA6D, SEMA7A, SERPINA1, SERPINA10, SERPINA11, SERPINA12, SERPINA2, SERPINA3, SERPINA4, SERPINA5, SERPINA6, SERPINA7, SERPINA9, SERPINB1, SERPINB10, SERPINB11, SERPINB12, SERPINB13, SERPINB2, SERPINB3, SERPINB4, SERPINB5, SERPINB6, SERPINB7, SERPINB8, SERPINB9, SERPINC1, SERPIND1, SERPINE1, SERPINE2, SERPINE3, SERPINF1, SERPINF2, SERPING1, SERPINH1, SERPINI1, SERPINI2, SFRP1, SFRP2, SFRP4, SFRP5, SFTA2, SFTPA1, SFTPA2, SFTPB, SFTPC, SFTPD, SHH, SLIT1, SLIT2, SLIT3, SLPI, SMOC1, SMOC2, SNED1, SPAM1, SPARC, SPARCL1, SPOCK1, SPOCK2, SPOCK3, SPON1, SPON2, SPP1, SRGN, SRPX, SRPX2, ST14, SULF1, SULF2, SVEP1, TCHH, TCHHL1, TECTA, TECTB, TGFA, TGFB1, TGFB2, TGFB3, TGFBI, TGM1, TGM2, TGM3, TGM4, TGM5, TGM6, TGM7, THBS1, THBS2, THBS3, THBS4, THPO, THSD4, TIMP1, TIMP2, TIMP3, TIMP4, TINAG, TINAGL1, TLL1, TLL2, TMPRSS15, TNC, TNF, TNFAIP6, TNFSF10, TNFSF11, TNFSF12, TNFSF13, TNFSF13B, TNFSF14, TNFSF15, TNFSF18, TNFSF8, TNFSF9, TNN, TNR, TNXB, TPO, TSKU, TSPEAR, VCAN, VEGFA, VEGFB, VEGFC, VIT, VTN, VWA1, VWA2, VWA3A, VWA3B, VWA5A, VWA5B1, VWA5B2, VWA7, VWC2, VWCE, VWDE, VWF, WFIKKN1, WFIKKN2, WIF1, WNT1, WNT10A, WNT10B, WNT11, WNT16, WNT2, WNT2B, WNT3, WNT3A, WNT4, WNT5A, WNT5B, WNT6, WNT7A, WNT7B, WNT8A, WNT8B, WNT9A, WNT9B, ZFP91, ZP1, ZP2, ZP3, ZP4, ZPLD1

Column: mmc4.xls-All_interactions-ligand
Genes (134): ADGRE5, ADM, AGRN, ALCAM, ANGPT2, ANGPTL2, ANXA1, APP, C3, CCL15, CCL18, CCL2, CCL20, CCL3, CCL3L3, CCL5, CD22, CD34, CD46, CD6, CD69, CD86, CD8A, CD99, CDH1, CDH5, CEACAM1, CLEC2B, CLEC2D, COL1A1, COL1A2, COL4A1, COL4A2, COL6A1, COL6A2, COL6A3, CXCL1, CXCL12, CXCL16, CXCL2, CXCL3, CXCL8, DLL4, DSC2, EDN1, EFNA1, EFNA3, EFNA4, EFNB1, EFNB2, ESAM, F11R, FGF7, FN1, GAS6, GDF15, GZMA, HLA-A, HLA-B, HLA-C, HLA-DMA, HLA-DMB, HLA-DOA, HLA-DPA1, HLA-DPB1, HLA-DQA1, HLA-DQA2, HLA-DQB1, HLA-DRA, HLA-DRB1, HLA-DRB5, HLA-E, HLA-F, HSPG2, ICAM1, ICAM2, IFNG, IGF2, IL1A, IL1B, ITGB2, JAG1, JAG2, JAM2, LAMA3, LAMA4, LAMA5, LAMB1, LAMB2, LAMB3, LAMC1, LAMC2, LCK, LGALS9, MDK, MIF, MPZL1, NAMPT, OCLN, PDGFA, PDGFB, PDGFC, PECAM1, PGF, POSTN, PROS1, PRSS3, PTPRC, PTPRM, RETN, SELE, SELL, SELPLG, SEMA3B, SEMA3F, SEMA4A, SEMA6B, SPP1, TGFB1, TGFB3, THBS1, THBS2, THBS3, THY1, TNC, TNF, TNFSF12, TNFSF13B, TNXB, VEGFA, VEGFB, VEGFC, WNT2, WNT5A

Column: mmc4.xls-All_interactions-receptor
Genes (94): ACKR1, ACKR3, ALCAM, AXL, C3AR1, CALCRL, CAP1, CCR1, CCR6, CD22, CD28, CD34, CD4, CD44, CD47, CD55, CD6, CD74, CD8A, CD8B, CD99, CDH1, CDH5, CEACAM1, CEACAM5, CTLA4, CXCR4, CXCR6, DAG1, DSG2, EDNRA, EPHA2, EPHB2, EPHB3, EPHB4, ESAM, F11R, F2R, F2RL1, F2RL3, FGFR1, FLT1, FPR1, FZD1, FZD4, FZD5, FZD6, GLG1, HAVCR2, ICAM1, ICAM2, IGF2R, IL1R2, INSR, JAG1, JAM2, KDR, KLRB1, LILRB3, LRP1, MCAM, MERTK, MPZL1, MRC1, NOTCH1, NOTCH2, NOTCH3, NOTCH4, NUCLEOLIN, OCLN, PDGFRA, PDGFRB, PECAM1, PILRA, PLXNA2, PLXNB1, PLXNB2, PODXL, PTPRC, PTPRM, SDC1, SDC2, SDC4, SELE, SELL, SELP, TEK, TGFBR2, TNFRSF12A, TNFRSF13B, TNFRSF13C, TNFRSF17, TNFRSF1A, TNFRSF1B

Column: mmc4.xls-All_interactions-pathway_name
Genes (42): ADGRE5, AGRN, ALCAM, APP, CALCR, CD22, CD34, CD46, CD6, CD86, CD99, CDH1, CDH5, CHDH, CRYGC, ESAM, F11R, FN1, IGF1, IL1A, ITGB2, LCK, MIF, MPZ, NAMPT, OCLN, PECAM1, PROS1, PTPRC, PTPRM, RNASE2, SELE, SELL, SELPLG, SEMA3F, SPP1, THBS1, THY1, TNF, TNFSF12, TNFSF13B, VEGFA

Column: mmc4.xls-From_fibroblast-ligand
Genes (57): ADM, AGRN, ANGPTL2, ANXA1, APP, C3, CCL2, CCL3, CD46, CD99, CLEC2B, COL1A1, COL1A2, COL4A1, COL4A2, COL6A1, COL6A2, COL6A3, CXCL1, CXCL12, CXCL2, CXCL3, CXCL8, FGF7, FN1, GAS6, HLA-A, HLA-B, HLA-C, HLA-DPB1, HLA-DRA, HLA-E, HLA-F, HSPG2, ICAM1, JAG1, LAMA4, LAMB1, LAMB2, LAMC1, MDK, MIF, MPZL1, NAMPT, PDGFC, POSTN, TGFB1, TGFB3, THBS1, THBS2, THBS3, THY1, TNC, VEGFA, VEGFB, WNT2, WNT5A

Column: mmc4.xls-From_fibroblast-receptor
Genes (41): ACKR1, ACKR3, AXL, C3AR1, CALCRL, CCR1, CD4, CD44, CD47, CD74, CD8A, CD8B, CD99, CXCR4, DAG1, FGFR1, FLT1, FPR1, FZD1, FZD4, FZD5, FZD6, INSR, JAG1, KDR, KLRB1, LILRB3, LRP1, MCAM, MERTK, MPZL1, NOTCH1, NOTCH2, NOTCH3, NOTCH4, NUCLEOLIN, PDGFRA, PILRA, SDC1, SDC2, SDC4

Column: mmc5.docx-0-Gene
Genes (12): COL18A1, COL1A1, COL4A2, COL5A3, COL6A1, COL6A2, COL8A1, COL9A3, FN1, LAMA5, LAMB2, LAMC1

Column: mmc5.docx-0-Gene_1
Genes (12): AEBP1, EMILIN1, LAMA3, LAMB1, LTBP3, MFGE8, NID1, PCOLCE, POSTN, THBS2, TINAGL1, VWF

Column: mmc5.docx-0-Gene_2
Genes (12): COMP, CRISPLD2, EFEMP2, GAS6, IGFBP3, IGFBP6, LAMB3, LAMC2, MMRN2, SPARC, SPARCL1, SRPX

Column: mmc5.docx-0-Gene_3
Genes (10): ASPN, BGN, ESM1, HAPLN3, HSPG2, PODN, PRELP, SMOC1, SPOCK1, THBS3
